Gene lists read by software from the paper's tables and supplementary files (Rummagene). Names were converted to human gene symbols, whatever the organism studied; row order is not kept.

Genes (921): ABCA1, ABCA2, ABCD3, ABL1, ACKR5, ACOT13, ACP3, ACTB, ACTG2, ACVR1B, ACVRL1, ADCY2, ADD1, ADGRG6, ADRA2A, ADRA2C, AEBP1, AFF2, AHCYL1, AHR, AKAP4, AKIRIN2, AKT1, ALB, ALDH3B1, ALDH6A1, ALDOA, ALOX15B, ALPG, AMD1, ANAPC15, ANXA5, AOC2, AP2A2, AP2M1, APC2, APCS, APLP2, APOC3, AQP3, AR, ARAP1, ARF3, ARF4, ARHGAP1, ARHGAP33, ARHGEF16, ARHGEF4, ARHGEF7, ARL2BP, ARL6IP5, ARSF, ATF3, ATP10A, ATP10B, ATP5F1C, ATP5MC3, ATP5ME, ATP5MF, ATP6V0B, ATP6V0E1, ATP6V1E1, ATP6V1H, ATRX, ATXN10, ATXN3, ATXN7L3B, AVPR1B, BAG1, BAG6, BASP1, BBS9, BCAP29, BCL2, BGN, BIN1, BMPR1B, BNIP3, BRD3, BRD8, BRF1, BRINP2, BRMS1, BST2, BTBD3, BTF3, BUD31, C1QB, C1R, C8G, CACNA1C, CACNA1S, CACNB1, CALD1, CALM1, CALU, CAMK2G, CAPN6, CARD10, CAV1, CAVIN1, CBX2, CBX5, CBX6, CBX7, CCL2, CCL23, CCL5, CCND1, CCNF, CCNI, CCR3, CCT2, CCT4, CCT5, CCT7, CD160, CD164, CD22, CD247, CD300C, CD4, CD59, CD63, CD7, CD79A, CD8B, CD96, CDC16, CDH4, CDH6, CDK13, CDK19, CDK5, CDK5R1, CEACAM5, CEBPD, CEBPZ, CELF1, CETN2, CHAD, CHD2, CHIT1, CHMP7, CHRNA3, CHRNB4, CIITA, CKM, CLDN18, CLDN9, CLTCL1, CLU, CNBP, CNIH1, CNN1, CNPY2, COL11A2, COL1A1, COL1A2, COL4A1, COL4A2, COL4A4, COL6A3, COPB1, COPS2, COPS5, COX5B, COX6C, COX7C, COX8A, CPB2, CPS1, CPSF1, CRABP2, CRADD, CREM, CRKL, CRYAB, CRYZ, CSE1L, CSF2, CSNK1A1, CTAG2, CTBP1, CTBP2, CTSL, CXCL5, CXCR2, CXCR5, CYP11A1, CYP19A1, CYP2A13, CYP3A7, CYP4A11, DAO, DAP3, DAZAP2, DAZL, DBI, DCTN1, DCUN1D4, DDOST, DDX11, DDX17, DDX3X, DDX5, DEFB4A, DHPS, DHRS1, DICER1, DIP2C, DMTF1, DNA2, DNAH9, DNASE1L3, DOT1L, DPF1, DST, DTNA, DTX2, DUT, DYNC2LI1, DYNLT1, E2F4, ECI1, ECM2, ECPAS, EDIL3, EDN2, EEF1A1, EEF1B2, EEF1G, EFNB1, EGR2, EHMT2, EID1, EIF2AK2, EIF3E, EIF3F, EIF3M, EIF4A2, ELAVL2, ELOB, EPHA5, EPOR, ERCC2, ERCC4, ERGIC3, ESD, ESR1, ESR2, ETFA, ETFB, ETV1, F2RL3, FAM168B, FAM3A, FAM8A1, FANCG, FBL, FBLN1, FBN1, FBN2, FBXO9, FCGR2A, FCGR2B, FCGRT, FDPS, FDXR, FEV, FGD1, FGF3, FH, FIG4, FKBP6, FKBP8, FLNA, FLNC, FLT1, FMO1, FN1, FOS, FOSB, FOSL1, FOSL2, FOXE1, FSHR, FTH1, FUCA1, FUT1, FZR1, GABRG2, GALNS, GANAB, GAPDH, GAS6, GCK, GFAP, GFI1, GINS1, GLO1, GLOD4, GLP1R, GM2A, GNAS, GNAT1, GNB1, GNB3, GNG5, GNL1, GOLGA2, GOLGA3, GPR15, GPR19, GPR50, GPR6, GPX4, GREB1, GRIK1, GRIK5, GRPR, GSTT4, GTF2A2, GTF2H5, GTSE1, GUK1, GYPB, H1-10, H2AC16, H2BC13, HAUS5, HCRTR2, HDLBP, HEBP2, HECTD4, HERPUD1, HIF1A, HINT1, HLA-DOA, HLA-DOB, HLA-DRA, HLA-F, HLA-G, HMMR, HMX1, HNRNPA1, HNRNPA2B1, HNRNPC, HNRNPR, HSD17B10, HSD17B4, HSD3B2, HSF1, HSP90AB1, HSPA8, HSPD1, HSPE1, HSPG2, HTR2A, HTR3A, HTR4, HTR6, HTR7, HUS1, IARS1, IBSP, IDH1, IER2, IER3, IFITM1, IFNA14, IFNW1, IFT20, IFT25, IGFBP2, IGFBP4, IGFBP5, IGFBP6, IGHMBP2, IGL, IKBKG, IKZF1, IL10, IL12RB1, IL1B, IL9R, ILF2, ILK, IMP4, INPP5A, INPP5D, IQCK, ISCU, ITGA7, ITGB1, ITIH4, ITM2B, ITPA, ITSN2, JAK1, JAK3, JAM3, JCHAIN, JMJD6, JUND, KANK1, KATNB1, KCNA5, KCNAB2, KCND3, KCNJ2, KCNN1, KCTD17, KCTD20, KDM5A, KHDC4, KIAA0930, KIF17, KIFC1, KLC1, KLF1, KLF11, KLF6, KLF7, KLF9, KLHL25, KLK10, KLK3, KPLCE, KRT13, KRT15, KRT2, KRT37, KRT4, KRT75, KRT76, KRTAP26-1, LAMB4, LAMP1, LAMP2, LAMTOR5, LARP4B, LDLR, LEPROT, LGR5, LIMK2, LMO4, LPAR4, LPO, LRCH1, LRPAP1, LRRC23, LRRFIP1, LSM4, LSM7, LTK, LUZP1, LY6G6C, MACROH2A1, MADCAM1, MAGEA11, MAOB, MAP2, MAP4, MAPKAPK3, MAPT, MARF1, MAST1, MBNL1, MBTPS1, MCL1, MCM3AP, MED24, MEGF6, MEP1A, MET, MFGE8, MFNG, MGAT4C, MGRN1, MIF, MINK1, MMACHC, MMP12, MPHOSPH9, MPZ, MRPL28, MSMB, MT1A, MT1E, MT1F, MT1X, MT3, MTMR7, MTNR1B, MTRF1L, MUC3A, MUC5B, MXRA7, MXRA8, MYBPC3, MYC, MYCL, MYH11, MYL6, MYLK, MYO1C, MYOZ3, NAE1, NAP1L1, NARS1, NCKAP1, NCOR2, NCR2, NDUFA1, NDUFA2, NDUFA5, NDUFA9, NDUFAB1, NDUFB3, NDUFB7, NDUFB8, NDUFS3, NDUFS7, NDUFS8, NECAB3, NEDD8, NELFE, NEUROD2, NF1, NFAT5, NFKB2, NHLH1, NKX2-1, NME1, NME3, NOS1, NOVA1, NPFF, NPPA, NR4A1, NR4A3, NRG1, NRG2, NTRK3, NUCB1, NUCLEOLIN, NUMA1, OASL, OBSL1, OCA2, OCRL, OGG1, OR10H3, OR5I1, P2RX6, PABPC1, PABPC4, PABPN1, PADI2, PAFAH1B1, PAICS, PAPPA2, PARD3, PARK7, PARP1, PAX4, PCBP2, PCF11, PCOLCE, PCP4, PCSK5, PCYT1B, PCYT2, PDE2A, PDGFB, PDGFRB, PDLIM7, PFDN5, PFN2, PGAP4, PGK1, PGM1, PGM3, PHF1, PI4K2A, PI4KB, PICALM, PIGO, PIN4, PITPNM1, PKIG, PKMYT1, PKP1, PLD2, PLK1, PLK4, POLR2L, POM121, POM121L2, POU3F4, POU6F2, PPAT, PPIL2, PPP1R15A, PPP1R3A, PPP1R3D, PPP2R1B, PPT2, PRAMEF12, PRB4, PRDX2, PRF1, PRH1, PRKAR1A, PRMT2IP, PRR3, PRRC2C, PRSS53, PSEN1, PSIP1, PSMA2, PSMA3, PSMB1, PSMB10, PSMB2, PSMB3, PSMB4, PSMB5, PSMB7, PSMC2, PSMD13, PSMD4, PSMD7, PSMD8, PSME2, PTAFR, PTGES3, PTP4A1, PTPRD, PTPRH, PTPRK, PTPRM, PTTG1, PVALB, PXN, RAB1A, RAB21, RAB31, RAB33A, RAB3A, RAB3GAP1, RAB9A, RAC1, RAC2, RAD23A, RANBP9, RAP1A, RAP1B, RAPGEF1, RAPGEF3, RARG, RBBP4, RBFOX2, RBL2, RBM4, RBM42, RBM5, RBM6, RBMS1, RBMS3, RBPMS, RCVRN, RDH11, RDX, RGS10, RGS2, RGS4, RGS9, RLN2, RNASE2, RNF13, RNF4, RPA1, RPH3A, RPL10, RPL11, RPL12, RPL13, RPL15, RPL18, RPL22, RPL23, RPL23A, RPL24, RPL27, RPL27A, RPL28, RPL29, RPL30, RPL32, RPL37A, RPL41, RPL5, RPL6, RPL7, RPL8, RPLP0, RPS12, RPS13, RPS14, RPS15A, RPS16, RPS17, RPS18, RPS20, RPS23, RPS24, RPS27, RPS3, RPS4Y1, RPS6, RPS6KA2, RPS7, RPS8, RPS9, RRAS2, RRBP1, RRP1B, RRP9, RTEL1, RUFY3, RUNX1, RUSC2, RWDD3, RXRG, S100A10, S100A3, S100A8, SAP18, SCN8A, SDCBP, SEC16A, SEC22B, SELENOW, SERP1, SERPINB13, SF3A2, SF3B2, SFPQ, SFTPB, SFTPD, SGSM2, SH3BGRL, SH3BP1, SH3BP2, SHH, SIK1, SIPA1L1, SIVA1, SKI, SLC14A2, SLC16A3, SLC16A5, SLC17A1, SLC18A3, SLC1A5, SLC22A24, SLC22A5, SLC24A1, SLC25A3, SLC25A36, SLC25A4, SLC25A6, SLC31A2, SLC4A1, SLC67A2, SLC6A4, SLC6A8, SLC6A9, SLIT2, SMAD3, SMARCA4, SMARCD3, SNRNP200, SNRPD2, SNTB1, SOS1, SOX15, SPOP, SPRR1A, SPTAN1, SPTB, SRD5A1, SREK1, SRSF11, SRSF3, SRSF5, SSBP1, SSR4, SST, ST13, STAT1, STAT6, STAU1, STK38, STOML2, STX16, STXBP5L, SULT4A1, SUMO1, SUMO2, SUMO3, SVIL, SYK, SYNGR2, SYNPO, SYPL1, SZT2, TACC1, TANC2, TAPBP, TAX1BP3, TBL1X, TCEA1, TCEAL4, TCF25, TCF7, TCP1, TES, TGFBI, TGOLN2, TH, THRA, THRB, TKT, TMBIM6, TMCC2, TMED10, TMED2, TMED9, TMEM147, TMEM59, TMEM87A, TMPRSS2, TMSB4X, TNFAIP6, TNFRSF10C, TNNI1, TNNT2, TNPO1, TOMM70, TPGS2, TPM1, TPM2, TPM3, TPPP, TRA, TRAF1, TRAM1, TREH, TREX1, TRIM16, TRIM28, TRIM37, TRPM2, TSPYL2, TTC3, TTLL4, TUBA1B, TUBB3, TUBB4B, TUBGCP2, TUSC3, TYROBP, UBA1, UBC, UBE2G2, UBE3A, UFD1, UMOD, UNC50, UNC5B, UPK2, UQCR11, UQCRH, USP12, UTF1, VAMP8, VAPA, VAPB, VCL, VDAC1, VDAC2, VDR, VENTX, VPS26A, VSNL1, WBP2, WFDC2, WNT10B, XCL2, XPA, XPC, XRCC6, YBX1, YME1L1, YTHDC1, YWHAQ, ZC3H7B, ZCCHC24, ZEB1, ZFP36, ZKSCAN5, ZMYND11, ZNF20, ZNF23, ZNF384, ZNF638, ZNF79, ZNHIT1
Column: 1471-2105-12-296-S2.XLS-Common_network-Gene1

Genes (618): ABCD4, ABL1, ACACB, ACADVL, ACHE, ACKR5, ACTB, ACTG1, ACTG2, ACTL8, ACTN1, ADD2, ADSS2, AGPAT2, AGXT, ALAD, AMD1, ANP32B, ANPEP, AP3D1, AQP8, ARF4, ARHGAP33, ARHGAP4, ARID4B, ARID5B, ARL4C, ARPC2, ARPC5, ARTN, ARVCF, ASCL1, ASIC2, ASPHD1, ATF3, ATN1, ATP13A3, ATP2A2, ATP4A, ATP5F1C, ATP5MC3, ATP5MF, ATP5PO, ATP6V0B, ATP6V0C, ATP6V0E1, ATXN2L, AURKC, BAK1, BCAM, BCL2, BHLHE40, BRD8, BTG2, BTRC, C1D, C1S, C1orf105, CACNA2D2, CAMK2G, CANX, CAP1, CAPNS1, CAPZB, CASC3, CAVIN1, CBX1, CBX5, CCL1, CCL15, CCL22, CCT3, CCT5, CD46, CD63, CDH16, CEBPB, CEBPD, CELF3, CFAP20, CHAD, CHMP2A, CHMP7, CHP2, CHRNB4, CIB1, CLDN9, CLIC1, CLSTN1, CLTB, CNOT3, CNP, CNTN2, COL16A1, COL1A2, COL4A1, COL4A2, COL4A3, COL4A6, COL6A1, COL6A2, COPE, COX5B, COX6B1, COX7A1, CRIM1, CRX, CSN2, CSNK2B, CSPG4, CSRP1, CSTB, CTBP2, CTNNA1, CTNNB1, CTSL, CXCL1, CXCR1, CXCR2, CXCR3, CXCR4, CYP11A1, CYP11B2, CYP2A7, CYP2C18, CYP2C19, CYP2D6, CYP3A7, DAPK3, DDX17, DDX3X, DDX51, DICER1, DLGAP4, DNA2, DNAJA3, DPM2, DPT, DRC3, DRC4, DSTN, DUSP7, DUT, E2F4, EEF1D, EEF1G, EEF2, EFNA3, EFNA5, EGR3, EID1, EIF3D, EIF3F, EIF3I, EIF3M, EIF4A3, EIF4G1, EIF4G2, ELAVL3, ELOB, ENTPD6, EPHA5, EPOR, EPS15, ERBB2, ERBB3, FAAH, FAM120A, FAM168B, FAU, FBLN1, FBXO9, FCGBP, FDXR, FERMT2, FGD1, FGF18, FGFR1, FHL1, FKBP9, FLNA, FLT1, FNTA, FOSB, FOXI1, FOXJ3, FPR2, FSHR, GABBR1, GAS6, GCK, GDI2, GFI1, GLOD4, GNB1, GNRH2, GOLGA3, GOT2, GPR18, GPX4, GRIK2, GRINA, GRK2, GRPR, GSTM5, GSTP1, GUK1, GYPE, GZMK, H1-1, H1-10, H2BC15, H3C6, H6PD, HAX1, HCFC1, HHLA1, HINT1, HLA-A, HLA-DPA1, HLA-DPB1, HLA-DRA, HLA-F, HMGA2, HNF1B, HNRNPA0, HNRNPA2B1, HNRNPA3, HNRNPC, HNRNPM, HSP90AB1, HSP90B1, HSPD1, HTR1E, HTR3A, IDH3B, IER2, IFITM1, IFT54, IGFBP4, IGFBP5, IGL, IGSF9B, IL1RN, IL4, ILK, INPP4A, INPPL1, INSL3, IRF5, ISCU, ITGB1, ITGB3, ITGB7, IVL, JAK3, JAKMIP1, JMJD6, KANK1, KCNMA1, KCNN1, KIF21B, KLF10, KLF6, KLK13, KLK2, KLK3, KPLCE, KPNB1, KRT2, KRT33A, KRT5, KRT75, LAMTOR5, LAPTM4A, LBP, LDHA, LGALS1, LHX2, LILRA4, LITAF, LMAN2, LRRC23, LSM7, LY6G6C, MACF1, MACROH2A1, MAGEA11, MAGEC1, MAGED1, MAGI1, MAP4, MAPK14, MAPKAPK3, MCL1, MDH1, MED12, MEF2C, MGRN1, MICAL2, MLLT1, MMP15, MORF4L2, MSMB, MSN, MSX1, MT1A, MT1F, MT1H, MTOR, MUC3A, MUC4, MUC5B, MXRA7, MYBPH, MYCL, MYF6, MYH11, MYH2, MYH9, MYL12A, MYL12B, MYL3, MYL9, MYLK, NACA, NAMPT, NCDN, NCF4, NCK2, NCKIPSD, NCOR2, NCR3, NDUFA1, NDUFA2, NDUFAB1, NDUFB1, NDUFB8, NDUFS8, NEMF, NF2, NFATC4, NHLH1, NKX2-8, NONO, NOS2, NOTCH3, NPC2, NPTN, NPY2R, NR2F6, NRP2, NRXN1, NSL1, NUCLEOLIN, NUMA1, NXF1, OCEL1, OGG1, OR10H3, OS9, OTUD4, P4HB, PALLD, PARD3, PARK7, PAX4, PCBP2, PCDH1, PCDH9, PCDHA3, PCGF1, PDCD6, PDE1C, PDE4A, PDIA3, PDZRN3, PEA15, PFDN5, PGF, PGK1, PHF21A, PIEZO1, PIK3R3, PKLR, PKP1, PLEC, PLIN1, PLPP1, PLXNB1, POLDIP3, POLR2G, POLR2I, POLR2J, POLR2L, POU4F1, POU6F2, PPM1H, PPP1R12B, PPP2CB, PPP2R1A, PPP3CC, PRKACA, PRKAR1A, PRNP, PRRC2A, PRSS53, PSIP1, PSMA4, PSMB1, PSMB4, PSMB5, PSMC1, PSMD11, PTBP1, PTCRA, PTGES3, PTPN11, PTPRN, PUM1, PURA, PVR, PZP, RAB1A, RAB33A, RABGGTB, RAC3, RACK1, RAD51D, RAF1, RAN, RANGAP1, RARG, RASGRF1, RBFA, RBL1, RBL2, RBM4, RBM6, RBMS3, RBP1, RBPMS, RCVRN, RDH11, RER1, RGS12, RGS6, RHCE, RHEB, RIMS2, RIN1, RLN1, RNF19B, RNFT2, RNPS1, RPL10A, RPL12, RPL18, RPL22, RPL24, RPL29, RPL31, RPL32, RPL34, RPL35, RPL36A, RPL37, RPL38, RPL8, RPL9, RPS11, RPS13, RPS15A, RPS16, RPS2, RPS24, RPS27, RPS28, RPS3A, RPS4X, RPS5, RPS6KB2, RPS7, RPS8, RRAGA, RRM2, RRP1B, RTL8C, RTN4, RUNX1, RUNX2, S100A3, S100A4, SAP18, SCAMP5, SCAPER, SCP2, SDHA, SEC61B, SEC62, SERBP1, SERINC1, SERPINA4, SERPINB5, SERPING1, SF3A2, SF3B2, SFPQ, SH3BGRL, SH3BP1, SKP1, SLC13A2, SLC17A7, SLC18A3, SLC22A6, SLC30A3, SLC30A9, SMARCD3, SMTN, SNRNP200, SNRPB, SNRPE, SNRPG, SNX3, SON, SORD, SOX3, SP140, SPARC, SPARCL1, SPG11, SPOP, SPTB, SPTLC1, SRP14, SRP9, SRPK3, SRSF1, SRSF11, SRSF2, SRSF3, SSBP1, SSR2, SSRP1, ST13, ST8SIA5, STARD7, STATH, STEAP1, SUB1, SUGP2, SUMO1, SUMO2, SYN1, SYNM, SYPL1, TAGLN, TALDO1, TARDBP, TBXA2R, TCEAL4, TEX28, TFIP11, TGFB1, TGOLN2, THBS1, THBS3, THRA, TLN1, TMED10, TMEM109, TMEM59, TMPRSS6, TNC, TNF, TNFRSF4, TNKS, TNNT1, TPM1, TPM2, TRA2B, TRIM16, TRIM25, TRIM28, TRIM58, TSC2, TSC22D2, TTLL4, TTLL5, TUBB4B, UBA1, UBE2M, UBE3B, UBOX5, UBR4, UFD1, UGT2B15, UPF3A, UQCR11, UQCRB, UROS, UTP3, VAPB, VIPR1, VPS26A, WAS, WNT10B, WWTR1, XPO1, XPO7, YIF1A, YWHAB, YWHAQ, ZDHHC17, ZFR, ZMYND11, ZNF143, ZNF146
Column: 1471-2105-12-296-S2.XLS-Common_network-Gene2

Genes (51): API5, C1R, CCND1, COL1A2, COL4A1, DST, EGR2, ESR1, HLA-G, KLK3, MAPT, MT1E, MT1X, MYC, PRKG1, PSMB1, PSMB4, PSME2, RPL10, RPL11, RPL12, RPL13, RPL15, RPL22, RPL23, RPL24, RPL27, RPL27A, RPL29, RPL30, RPL32, RPL6, RPL7, RPLP0, RPS12, RPS13, RPS14, RPS16, RPS17, RPS18, RPS20, RPS23, RPS6, RPS7, RPS8, RPS9, TAP1, TERF2, TOB1, UBC, UBE2G2
Column: 1471-2105-12-296.nxml--Gene1
Caption: Protein Reference Database (HPRD) [30], BioGrid [31], ID-Serve database in supplementary file 4 of [3**2**]  Validations from literature for the predictionsDDX39PPP5CPSMB8RAD50RPL3NCOA3PABPC1SF1C1SCNTN2COL4A2CTNNB1EGR3HLA-AHLA-FKLK2KRT5MGRN1MT1HPOU4F1PSMB1PSMB3PSMC1RPL10ARPL12RPL24RPL29RPL31RPL34RPL35RPL37RPL8RPL9RPS11RPS13RPS15ARPS2RPS24RPS28RPS3ARPS4XRPS5RPS7RPS8SPARC

Genes (45): C1S, CNTN2, COL4A2, CTNNB1, DDX39A, EGR3, HLA-A, HLA-F, KLK2, KRT5, MGRN1, MT1H, NCOA3, PABPC1, POU4F1, PPP5C, PSMB1, PSMB3, PSMB8, PSMC1, RAD50, RPL10A, RPL12, RPL24, RPL29, RPL3, RPL31, RPL34, RPL35, RPL37, RPL8, RPL9, RPS11, RPS13, RPS15A, RPS2, RPS24, RPS28, RPS3A, RPS4X, RPS5, RPS7, RPS8, SF1, SPARC
Column: 1471-2105-12-296.nxml--Gene2

Paper: PMC3156794 (part 3 of 3)
